Paper: PMC7797538
Gene lists read by software from the paper's tables and supplementary files (Rummagene). Names were converted to human gene symbols, whatever the organism studied; row order is not kept.

Column: ijmsv18p0626.nxml--Oncotype_DCIS
Caption: Table **4**  Open clinical trials underway to evaluate the impact of data provided by gene or protein panels on radiotherapy treatmentTMEM45BRGS1DNALI1hCG2023290IGKCOR8G2ADH1B
Genes (15): RRM2 ANLN NDC80 MIA TYMS UBE2T PTTG1 CDC20 MKI67 MMP11 ORC6 CCNB1 FOXC1 CDC6 UBE2C

Column: ijmsv18p0626.nxml--PAM_50
Caption: Table **4**  Open clinical trials underway to evaluate the impact of data provided by gene or protein panels on radiotherapy treatmentTMEM45BRGS1DNALI1hCG2023290IGKCOR8G2ADH1B
Genes (17): MAPT CENPF EXO1 CXXC5 MELK SLC39A6 MYC KRT5 KRT17 SFRP1 GPR160 BIRC5 ACTR3B NUF2 MLPH KRT14 MYBL2

Column: ijmsv18p0626.nxml--Danish_Breast_Cancer_Cooperative_Group_Profile
Caption: Table **4**  Open clinical trials underway to evaluate the impact of data provided by gene or protein panels on radiotherapy treatmentTMEM45BRGS1DNALI1hCG2023290IGKCOR8G2ADH1B
Genes (16): GRB7 BLVRA NAT1 CCNE1 BCL2 PHGDH MDM2 CDH3 EGFR ESR1 PGR FGFR4 KIF2C BAG1 FOXA1 ERBB2
